Paper: PMC5950528
Source: Rummagene, which extracts columns of genes from supplementary tables. Genes are given as human symbols even where the study used another organism, and not in the table's order.

Column: ol-15-06-8387.nxml--Cytokines
Caption: IL-6 in the NSCLC group were significantly higher compared with the control group (0.008) (**Table IV**)  Comparison of the levels of cytokines between the NSCLC group and control groupIL-2IL-4IL-6IL-10IL-17ATNF-αTGF-βIFN-γ
Genes (5): IL10, IL17A, IL2, IL4, IL6
